Paper: PMC3364291
Source: Rummagene, which extracts columns of genes from supplementary tables. Genes are given as human symbols even where the study used another organism, and not in the table's order.

Column: pone.0037714.s004.xls-All_Samples-Official_Gene_Symbol
Caption: adulthood [p<1×10−16 (Wilcoxon signed-rank test); Figure 1]. Of these, a total of 337 probes (**Dataset S1**)  Probes with greater variance in expression in children than in adults. (XLS)  Click here for additional data file
Genes (286): ABCA1 ABCC3 ABI3 ACKR1 ADA2 ADAMTS1 ADAP2 ADM AEBP1 AIF1 ALOX5 ANGPTL4 APBB1IP APLNR APOC1 APOC2 APOL3 ARC ARHGAP25 ARHGDIB ART3 ATF3 B2M BAG3 BDNF BGN BICRAL BTN3A1 BTN3A2 C1QB C1QC C1orf162 C2 C5AR1 CAPRIN2 CASP1 CCL26 CCL5 CCN1 CCR1 CD14 CD300LF CD37 CD44 CD53 CD68 CD74 CD86 CDH12 CEBPA CHI3L2 CHURC1 CITED1 CLIC1 COL4A1 COL9A1 CORO6 CREG2 CSRNP1 CTSC CTSH CXCL10 CXCL8 CYBA CYBB CYTH4 DBNDD1 DDOST DNAJB1 DNAJB5 DOCK2 DOCK8 DTNA DUSP1 DUSP5 EFEMP1 EMP3 EPSTI1 ETNPPL EVI2B F12 F13A1 FAM153A FCER2 FCGBP FCN1 FERMT3 FNDC9 FOS FOSB FYB1 GADD45A GADD45B GBP1 GBP2 GBP4 GFAP GGT7 GOLIM4 GPR183 GPR3 GPR65 GPSM3 GSTT1 GSTT2 HAMP HAVCR2 HBEGF HCST HELZ2 HERC5 HFE HHATL HLA-A HLA-B HLA-DMA HLA-DMB HLA-DOA HLA-DPA1 HLA-DRA HLA-DRB3 HLA-DRB4 HLA-E HMOX1 HSPA6 HSPB1 IFI16 IFI27 IFI30 IFI35 IFI44L IFIH1 IFIT1 IFIT2 IFIT3 IFRD1 IGFBP3 IGFLR1 IGLL1 IL18BP IL1RN IL6 IRF1 IRF7 IRF8 ISG15 ISG20 ITGAL ITGAX ITGB2 ITGB4 JUNB KLF4 KREMEN2 LAG3 LAMB3 LAP3 LAPTM5 LAT2 LCP1 LDLR LEP LGALS9 LILRB4 LST1 LUM LY86 LY96 MCUB MOXD1 MSLN MT1G MT1H MUC1 MX1 MX2 MYBPH NECAB2 NFS1 NKD2 NKG7 NMI NMUR2 NPAS4 NPL NPTX2 NQO1 NR4A3 NTM NUPR1 NUSAP1 OAS2 OSM OTOF PARP12 PARP9 PARVG PCDH17 PCLAF PCP4 PDPN PFKFB3 PIP4K2B PLAAT4 PLAC9 PLAU PLAUR PLEK PLXDC2 PNOC PRKAR1A PRODH PRPH PRRX1 PSMB8 PSMB9 PTGS2 PVALB PYCARD RAC2 RAP1GAP2 RGS10 RGS16 RGS2 RNASE2 RSRP1 S100A11 S100A4 S100A6 SAMD9L SCIN SDF2L1 SERPINA1 SERPINA3 SERPINB1 SERPING1 SERTAD1 SIGLEC10 SIK1 SLC15A3 SLC16A3 SLC7A7 SMCO4 SMIM14 SOD2 SP110 SPHK1 SPN SPOCD1 SPP1 SPTBN1 STAT1 STC1 STEAP2 STRIP2 STXBP2 SYK TAP1 TEAD4 TENT5C TFG TFRC TGM2 TIMP1 TLR7 TMBIM1 TMT1B TNFRSF1B TNFSF10 TNFSF13B TREM2 TRIM22 TYMP TYROBP UCP2 UNC93B1 VGF VPS41 VWA5B2 WARS1 WARS2 WAS WDR97 ZDHHC11 ZFP36 ZNF83

Column: pone.0037714.s004.xls-Only_Temporal_Sample-SYMBOL
Genes (303): ABCA1 ABCC3 ABI3 ADA2 ADAMTS1 ADAP2 ADM AIF1 ALOX5 ANGPTL4 ANKRD37 APBB1IP APLNR APOC1 APOC2 APOL3 AQP4 ARC ARHGAP25 ARHGDIB ART3 ATF3 ATP6V1G2 B2M BAG3 BDNF BGN BTN3A1 BTN3A2 BTN3A3 C1QA C1QB C1QC C1orf162 C2 C2CD4B C3AR1 C5AR1 CALB2 CAPRIN2 CASP1 CCL5 CCN1 CCR1 CD14 CD300LF CD37 CD44 CD53 CD68 CD74 CD86 CDK5R2 CDKN2D CEBPA CHI3L2 CHURC1 CITED1 CLIC1 COL22A1 COL4A1 COL9A1 CORO6 CREG2 CSRNP1 CTSC CTSH CXCL10 CXCL16 CXCL8 CYBA CYBB CYTH4 DDOST DNAJB1 DOCK2 DOCK8 DTNA DUSP1 DUSP5 EFEMP1 EGR3 EMP1 EMP3 EPSTI1 ETNPPL EVI2B F12 F13A1 FABP7 FCER1G FCGBP FCN1 FERMT3 FNDC9 FOS FOSB FXYD5 FYB1 GADD45A GADD45B GASK1B GBP1 GBP2 GBP4 GFAP GOLIM4 GPR183 GPR3 GPR68 GPSM3 GSTT1 GSTT2 HAMP HAVCR2 HBEGF HCK HCST HELZ2 HERC5 HES5 HFE HHATL HLA-A HLA-B HLA-DMA HLA-DMB HLA-DOA HLA-DPA1 HLA-DRA HLA-DRB3 HLA-DRB4 HLA-E HLA-F HMOX1 HSPA6 HSPB1 IFI16 IFI27 IFI35 IFI44L IFIH1 IFIT1 IFIT2 IFIT3 IFITM3 IGFLR1 IGLL1 IGSF9B IL18BP IL1RN IRF1 IRF7 IRF8 IRF9 ISG15 ISG20 ITGAL ITGAV ITGAX ITGB2 ITGB4 JUNB KLF4 KREMEN2 LAMB3 LAP3 LAPTM5 LAT2 LCP1 LGALS9 LILRB4 LST1 LY86 LY96 MGAT4A MSLN MSMP MT1G MTHFD2 MUC1 MX1 MX2 MYDGF MYO16 MYOM2 NDRG2 NECAB2 NFS1 NKG7 NMI NPAS4 NPC2 NPL NPTX2 NQO1 NR4A3 NRIP3 NTM NUPR1 NUSAP1 OAS2 OAS3 OSM OTOF PARP12 PARP14 PARP9 PARVG PCDH17 PCP4 PCSK1 PDPN PENK PFKFB3 PILRB PLA2G7 PLAAT4 PLAC9 PLEK PLIN2 PNOC PRAM1 PRKAR1A PRODH PRPH PRRX1 PSMB8 PSMB9 PSME2 PTGS2 PVALB PYCARD RAC2 RAP1GAP2 RFTN2 RGS1 RGS10 RGS2 RHBDF2 RNASE2 RSRP1 RUNX3 S100A11 S100A4 S100A6 SAMD9L SCIN SDS SDSL SERPINA1 SERPINA3 SERPINB1 SERTAD1 SGK1 SIK1 SLC15A3 SLC16A3 SLC7A7 SMCO4 SNPH SOD2 SP110 SPHK1 SPP1 SPTBN1 ST6GAL1 STAT1 STC1 STEAP2 STXBP2 SYK TAP1 TBXAS1 TEAD4 TENT5C TFG TFRC TGM2 TIMP1 TLR7 TMBIM1 TMEM140 TMT1B TNFSF10 TNFSF13B TREM2 TRIB1 TRIM22 TYMP TYROBP UBA7 UCP2 UNC93B1 UST VGF WARS1 WAS WDR97 XAF1 ZDHHC11 ZFP36 ZNF83
